Paper: PMC11280039
Source: Rummagene, which extracts columns of genes from supplementary tables. Genes are given as human symbols even where the study used another organism, and not in the table's order.

Column: pharmaceutics-16-00922.nxml-Table_1-NLC; pharmaceutics-16-00922.nxml-Table_3-StrainsSamples
Genes (6): ATP5PF F2 F3 F5 F7 F8
